Paper: PMC8203611
Source: Rummagene, which extracts columns of genes from supplementary tables. Genes are given as human symbols even where the study used another organism, and not in the table's order.

Column: 41467_2021_Article_23873.nxml--Unnamed_3
Caption: analytical strata. In the multiethnic meta-analysis, we identified 54 loci (P < 5.0 × **1**)  Cataract loci identified in the combined (GERA + UKB) GWAS multiethnic meta-analysis and replication in 23andMe research cohortLocusCASZ1CDKN2CADGRL2FAM46CDPM3-KRTCAP2LINC00970ADCK3Near TRIB2PLB1LRP1B-KYNUDIRC3RARBNT5DC2ATXN7SOX2-OTNear KLBC4orf22-BMP3LOC100132354KCNQ5QKICREB5IGFBP3-TNS3ZNF800BIN3-EGR3KLF10-AZIN1CDKN2B-DMRTA1SEMA4DFKTN-TAL2ST6GALNAC4-PIP5KL1BAMBI-LINC01517PLCE1DNMBPODF3-BET1L5′ LOC338694CAPRIN2HMGA2MVK-FAM222ASTXBP6BMP4OCA2RORA-VPS13CRBFOX1ALDOAWWP2LINC01229RHOT1 - RHBDL3near MIR2117HGSEPT9NPLOC43′ METRNLCPAMD8JAG1SLC24A3HORMAD2
Genes (30): ADGRL2, ALDOA, ATXN7, BMP4, CAPRIN2, CASZ1, CDKN2C, COQ8A, CPAMD8, CREB5, DNMBP, HMGA2, HORMAD2, JAG1, KCNQ5, NPLOC4, NT5DC2, OCA2, PLB1, PLCE1, QKI, RARB, RBFOX1, SEMA4D, SEPTIN9, SLC24A3, STXBP6, TENT5C, WWP2, ZNF800

Column: 41467_2021_23873_MOESM4_ESM.xlsx-Supplementary_Data_7-Unnamed_3
Caption: conduct a genome-wide association analyses, followed by meta-analysis, including 585,243 individuals (67,844 cases and 5**1**)  Supplementary Data 1-15
Genes (15): CASZ1, CDKN2C, COQ8A, HMGA2, JAG1, NT5DC2, OCA2, PLB1, QKI, RBFOX1, RIC8A, SEMA4D, SEPTIN9, SLC24A3, WWP2

Column: 41467_2021_23873_MOESM4_ESM.xlsx-Supplementary_Data_14-Supplementary_Data_14_Potential_candidate_genes_within_the_54_cataract-associated_loci_identified_and_relevance_from_previous_works
Caption: conduct a genome-wide association analyses, followed by meta-analysis, including 585,243 individuals (67,844 cases and 5**1**)  Supplementary Data 1-15
Genes (29): ADGRL2, ALDOA, ATXN7, BMP4, CAPRIN2, CASZ1, CDKN2C, CPAMD8, CREB5, DNMBP, HMGA2, HORMAD2, JAG1, KCNQ5, NPLOC4, NT5DC2, OCA2, PLB1, PLCE1, QKI, RARB, RBFOX1, SEMA4D, SEPTIN9, SLC24A3, STXBP6, TENT5C, WWP2, ZNF800
